Source: Rummagene, which extracts columns of genes from supplementary tables. Genes are given as human symbols even where the study used another organism, and not in the table's order.

Genes (5): FADD, IKBKG, MAPK1, TNFAIP3, TRAF1
Column: v1.xml-Table_1-Interacting_Protein

Paper: PMC4551579
